Paper: PMC5404026
Gene lists read by software from the paper's tables and supplementary files (Rummagene). Names were converted to human gene symbols, whatever the organism studied; row order is not kept.

Column: main.nxml--Gene
Caption: basis of previous reports of potential functionality and/or association with impulsivity and stress responsivity (**Table 1**)  List of SNPs EvaluatedAVPAVPR1ACOMTCRHCRHR1CRHR2FKBP5GALOPRM1
Genes (9): AVPR1A, FKBP5, OPRM1, AVP, CRHR1, COMT, CRHR2, GAL, CRH
